Paper: PMC9381918
Gene lists read by software from the paper's tables and supplementary files (Rummagene). Names were converted to human gene symbols, whatever the organism studied; row order is not kept.

Column: ACEL-21-e13663-s001.docx-0-Protein; ACEL-21-e13663-s001.docx-1-Protein
Caption: Table S1–S2  Click here for additional data file
Genes (10): VDAC1, PINK1, HK1, HK2, SNAP25, BNIP3L, AKT1, MAP1LC3B, ATG5, DLG4
